Paper: PMC3621977
Gene lists read by software from the paper's tables and supplementary files (Rummagene). Names were converted to human gene symbols, whatever the organism studied; row order is not kept.

Column: v1.xml-Table_1-Gene
Genes (11): CRYGS, CRYBB2, CRYBA1, CRYBA2, CRYBB3, CRYBA4, CRYGC, CRYAA, CRYGD, CRYAB, CRYBB1
